Paper: PMC7564716
Source: Rummagene, which extracts columns of genes from supplementary tables. Genes are given as human symbols even where the study used another organism, and not in the table's order.

Column: cancers-12-02391.nxml--Gene
Caption: CYR61, YAP, TAZ, TPC2, ORAI1, STIM1, PKC-βII, INF2, ZEB1, VIMENTIN, CCND1, CCNB1, and p21 (**Table 1**)  Primer sequencesCTGFCYR61ANKRD1YAPTAZ(WWTR1)GAPDHSTIMORAIPKCβIIINF2
Genes (6): ANKRD1, CCN1, CCN2, GAPDH, INF2, YAP1
